Paper: PMC11228374
Source: Rummagene, which extracts columns of genes from supplementary tables. Genes are given as human symbols even where the study used another organism, and not in the table's order.

Column: mmc2.xlsx-Feuil1-Genes
Genes (322): ABCB10, ABCB7, ABCB8, ABCD3, ABHD11, ABHD12, ACAA2, ACAD9, ACADVL, ACSF2, ACSL3, ACSL4, ACSL5, AFG3L2, ALDH3A2, ALDH5A1, ALDH7A1, ALG1, ALG6, ALOX15B, ANKMY1, ANO10, AP1S1, APMAP, ARFGAP2, ARL6IP5, ATAD3A, ATP13A1, ATP1A1, ATP1B1, ATP6V0D1, ATP6V0D2, ATP6V1H, BAG6, BAK1, BCAP31, BCAT2, BCKDK, BCL2L13, BSG, CCDC191, CCDC47, CCDC6, CD63, CD9, CDIPT, CEACAM5, CELF1, CKAP4, CLCC1, COA3, COG5, COMTD1, COQ6, COQ8A, COX5A, CPD, CPQ, CPT1A, CRYZ, CYB5B, CYB5R1, CYC1, CYP27A1, DAGLB, DDOST, DERL1, DHCR24, DHCR7, DHODH, DHRS7, DNAJC11, DNAJC13, DNM1L, DPM3, DSC1, DSG1, DSP, EHHADH, EMC1, EMC6, ENDOD1, ERG28, ERGIC1, ERGIC2, ERLIN2, ERMP1, ERO1A, ETFDH, FAF2, FCGR2B, FDX1, FLG2, FLOT1, FUCA1, GALNT12, GCN1, GDE1, GFPT1, GGH, GLUD1, GNPAT, GOLT1B, GPAT3, GPD2, GUSB, H6PD, HACD3, HBB, HDHD5, HIBADH, HK1, HK2, HLA-A, HM13, HMGCR, HRNR, HSD17B12, HSD17B8, HSDL1, HVCN1, IARS2, JUP, KIAA2013, KMO, KPRP, KRT1, KRT10, KRT14, KRT2, KRT5, KRT71, KRT77, KRT78, KRT8, KRT9, LACTB2, LBR, LEMD2, LEMD3, LGALS3BP, LMAN1, LMAN2, LMAN2L, LMF2, LNPK, LPCAT2, LRSAM1, LTF, MACROD1, MAGT1, MAOA, MARCHF5, MBOAT7, MCU, MFSD1, MGLL, MLYCD, MOGS, MSLN, MT-CO2, MT-ND4, MTCH2, MTFP1, MTX1, MX2, MYADM, MYO1C, NAPRT, NBEAL2, NCEH1, NCLN, NDRG1, NDUFA13, NDUFA9, NDUFB4, NDUFB5, NDUFB8, NDUFS2, NIPSNAP1, NLRX1, NME3, NNT, NPTN, NQO1, NSDHL, NUP107, NUP155, NUP205, P2RX4, P3H1, PCCA, PCCB, PCYOX1, PEX11B, PGRMC2, PHB1, PHB2, PIGK, PIGS, PIGT, PIP, PLP2, PNPLA8, PNPT1, PON2, POR, PPP6R2, PREB, PRKACA, PRKDC, PRSS3, PSMB5, PSMB6, PTGS1, PUS1, PYCR1, RAB12, RAB14, RAB1B, RAB20, RAB22A, RAB4A, RAB4B, RAB5C, RAB6A, RDH11, RELCH, RETREG3, ROGDI, RPN1, RPN2, RTN2, RTN3, RTN4, S100A11, S100A6, S100A7, S100A9, SAMM50, SCARB2, SCCPDH, SCIN, SCRIB, SDHC, SEC11A, SEC22B, SERPINB12, SERPINC1, SFXN3, SIAE, SIGMAR1, SLC16A3, SLC25A1, SLC25A10, SLC25A13, SLC25A19, SLC25A20, SLC25A25, SLC25A3, SLC25A35, SLC27A1, SLC2A1, SLC30A7, SLC35B2, SLC39A11, SLC67A1, SLC75A1, SPNS1, STARD3NL, STK11IP, STOM, SUCLA2, SUPV3L1, SURF4, SYNGR1, SYPL1, TAP1, TAPBP, TBC1D2B, TBC1D9B, TBXAS1, TCIRG1, TECR, TGM3, TGOLN2, THEM6, TIMM21, TIMM23, TM9SF3, TM9SF4, TMED2, TMED4, TMED9, TMEM109, TMEM11, TMEM123, TMEM126A, TMEM165, TMEM192, TMEM205, TMEM43, TMEM63A, TMEM70, TMEM97, TMT1A, TOMM40L, TOMM5, TPCN1, TRPV2, TSPO, UGGT1, UQCRB, UQCRQ, VAT1, VKORC1, VPS13C, VPS36, VPS52, VWA8, XPNPEP3, YKT6
